Paper: PMC12775003 (part 3 of 3)
Gene lists read by software from the paper's tables and supplementary files (Rummagene). Names were converted to human gene symbols, whatever the organism studied; row order is not kept.

Column: 13402_2025_1157_MOESM4_ESM.xlsx-Table_S3_Gene_Signatures-Unnamed_158
Genes (22): ANXA4 CST3 GGPS1 GSTZ1 IMPDH1 LECT2 MT2A NDUFAF1 NRG3 PEBP4 PHKA2 PLEKHF2 SERPINC1 SERPING1 SMIM26 SNX7 SUZ12 SYNJ2 TENM1 TENM2 TIMP2 TPX2

Column: 13402_2025_1157_MOESM4_ESM.xlsx-Table_S3_Gene_Signatures-Unnamed_159
Genes (21): CD3D CDC45 CDH3 CPA3 CUX2 GLYCTK INHBA MTHFD2 NDUFAF5 NUDT10 PKDCC PLP2 SERPING1 SGPL1 SRI TAP1 TES THBS4 TMEM45A TRMT6 UPB1

Column: 13402_2025_1157_MOESM4_ESM.xlsx-Table_S3_Gene_Signatures-Unnamed_160
Genes (22): COL11A1 FCGRT GAP43 GMEB1 INPP4B ITPR2 M6PR MTMR11 MYRIP NDUFB2 PKP4 PNMA1 SLC10A1 SLC67A1 SNRPD1 SRM TMED3 TMEM100 TMSB4X TNFAIP8 TROAP VIPR1

Column: 13402_2025_1157_MOESM4_ESM.xlsx-Table_S3_Gene_Signatures-Unnamed_161
Genes (22): ALDH1B1 ANXA8L1 GNE IPPK MUC1 NDUFS2 PLCB4 PON1 POSTN RNASE1 SGO2 SLC16A2 SLC25A10 SNRPD2 STMN1 SYNDIG1 TMEM150C TMEM51 TNFSF13B TOPBP1 TTK ZGPAT

Column: 13402_2025_1157_MOESM4_ESM.xlsx-Table_S3_Gene_Signatures-Unnamed_162
Genes (21): C8A GNL3L GRIN2A IL33R ITPRID2 KLC1 MUC5B NECTIN3 PNISR PPP1CC PRB3 SDHB SLC22A1 SLC27A5 SNX2 SUB1 TMEM245 TMEM65 TNFSF4 TPRKB TUG1

Column: 13402_2025_1157_MOESM4_ESM.xlsx-Table_S3_Gene_Signatures-Unnamed_163
Genes (20): BLOC1S1 GOLGA8B IGFBP5 ITPRIP MNX1 MX2 NF2 POGZ PRC1 SCN5A SLC1A1 SLC2A2 SNX7 ST8SIA6 TACC3 TMEM64 TNFRSF21 TPST1 TSPAN3 UPF3B

Column: 13402_2025_1157_MOESM4_ESM.xlsx-Table_S3_Gene_Signatures-Unnamed_164
Genes (21): AGA AP3B2 BPHL GABRP GPAM IVL MXRA8 NFS1 PKD2 POLR2B PRMT1 SLC22A2 SLC35D1 SLC38A3 SPOPL TAF2 TNFRSF19 TOP2A TRNP1 TTK USP28

Column: 13402_2025_1157_MOESM4_ESM.xlsx-Table_S3_Gene_Signatures-Unnamed_165
Genes (21): C4A CTSS DMD GPR82 HAO1 JPT1 KLK10 MYB NNT PPM1B PRSS3 SFTA2 SLC38A3 SLC38A4 STIP1 TBL1XR1 TPRG1 TPX2 TUBA1B UGCG USP37

Column: 13402_2025_1157_MOESM4_ESM.xlsx-Table_S3_Gene_Signatures-Unnamed_166
Genes (21): ABCC6 DPYS FBRS GPT2 JUP MYD88 NOL12 PCDH1 PSMB4 PSRC1 SLC46A3 SLC6A12 SPINT1 STOML2 TDG TRIB2 TRIP13 TTC36 UBA2 USP4 VCAN

Column: 13402_2025_1157_MOESM4_ESM.xlsx-Table_S3_Gene_Signatures-Unnamed_167
Genes (20): ADK DGKA F13B GRB14 KCNJ4 KCNK10 MYL9 NRSN2 PTCH1 PTK2 SHISA2 SMIM14 SPINK2 STT3A TGIF1 TRNP1 TSPAN5 UBE2D1 VNN1 WDR75

Column: 13402_2025_1157_MOESM4_ESM.xlsx-Table_S3_Gene_Signatures-Unnamed_168
Genes (20): DCAF8 GRTP1 KCND3 KCNK6 KRT81 NAB1 NUDCD3 PF4V1 PTPN12 RABL2B SLC2A5 SORBS2 SRD5A1 SYPL1 TIPIN TSC1 TTC9 UBE2T VNN2 ZBED5

Column: 13402_2025_1157_MOESM4_ESM.xlsx-Table_S3_Gene_Signatures-Unnamed_169
Genes (20): ACOT12 GSDMB KCTD10 KRT80 NCOR2 NOL4 NUP133 PTTG1 RBM39 SLC6A1 SLC7A5 SRD5A1 STARD10 TAB2 TMEM185B TTF2 TTPA URI1 WWC1 ZNF263

Column: 13402_2025_1157_MOESM4_ESM.xlsx-Table_S3_Gene_Signatures-Unnamed_170
Genes (20): AMFR ARSF FUT4 KCTD11 NDRG1 NUP153 QTMAN RACGAP1 RMI2 SCG2 SEC14L2 ST3GAL6 STK32B TM9SF2 TMX1 TTK UBXN10 USP1 XK ZNF292

Column: 13402_2025_1157_MOESM4_ESM.xlsx-Table_S3_Gene_Signatures-Unnamed_171
Genes (20): CDC20 CXCL1 GTF2H2 KCTD5 LONP1 NET1 NTRK2 NVL PEBP4 RAD51AP1 ROBO1 SULT1B1 SULT2A1 TMBIM4 TOPBP1 TUBA4A UST VCL YBX3 ZNF300

Column: 13402_2025_1157_MOESM4_ESM.xlsx-Table_S3_Gene_Signatures-Unnamed_172
Genes (20): ALPL COL10A1 CYBA FCN2 GTF2H2C KDELR3 NIBAN1 ODR4 RALY RPIA SULT2A1 TACO1 TMEM50A TPD52 UBE2C VCP VEGFD WNT9A ZNF354A ZNF83

Column: 13402_2025_1157_MOESM4_ESM.xlsx-Table_S3_Gene_Signatures-Unnamed_173
Genes (18): ARMC3 DNMT3L KLC1 NOVA2 OGFOD1 PRKD2 PROS1 RAP1GAP RPL17 STMN2 SYBU TMEM176B TMX1 TPD52L2 UGCG VLDLR YBX3 ZNF397

Column: 13402_2025_1157_MOESM4_ESM.xlsx-Table_S3_Gene_Signatures-Unnamed_174
Genes (19): CADPS ENPP7 GTPBP10 KLC3 MFAP4 MTHFS NPDC1 ONECUT1 RND3 RPL23 SYTL4 TP53BP1 TP53RK TPRKB TRIM55 VEGFB WASHC3 YWHAB ZNF532

Column: 13402_2025_1157_MOESM4_ESM.xlsx-Table_S3_Gene_Signatures-Unnamed_175
Genes (19): ABHD2 H6PD KCND2 KLF10 NRP2 PARP1 PLG POSTN RNF44 RPL35A S100A13 TAT TPD52L1 TRIM31 TSKU WASF1 YPEL1 YWHAH ZNF605

Column: 13402_2025_1157_MOESM4_ESM.xlsx-Table_S3_Gene_Signatures-Unnamed_176
Genes (19): ASCL1 CPZ DUT HAL KLF6 NUCB2 PATZ1 ROBO1 RPL5 SCUBE1 STMN2 TFR2 TPRKB TRIP13 TTBK1 WSB1 YWHAQ ZNF385B ZNF678

Column: 13402_2025_1157_MOESM4_ESM.xlsx-Table_S3_Gene_Signatures-Unnamed_177
Genes (19): ACADSB AVPR1A HAO2 IRF1 KLF7 PACRG PBX3 PHGR1 RPL8 RPS27 TPRG1 TPX2 TSN TTPA YBX3 ZC2HC1A ZG16B ZNRF3 ZWINT

Column: 13402_2025_1157_MOESM4_ESM.xlsx-Table_S3_Gene_Signatures-Unnamed_178
Genes (17): GCH1 GPR88 HAP1 KLHL18 NPY5R PALLD PCBD1 RPLP2 RPS7 SMARCD1 TMEM130 TSPAN6 TST TTK UGT1A6 ZC2HC1A ZNF138

Column: 13402_2025_1157_MOESM4_ESM.xlsx-Table_S3_Gene_Signatures-Unnamed_179
Genes (15): A4GNT ALDH1L1 AQP1 ARSA HDHD3 HMGCLL1 KLK10 PAPSS2 PCCA RPS3 SBK1 TTPA TXN TYMS UGT2B15

Column: 13402_2025_1157_MOESM4_ESM.xlsx-Table_S3_Gene_Signatures-Unnamed_180
Genes (16): ARG1 DPT HEATR5A ICAM3 KLK11 NKAIN4 PAK1 PAQR3 PCNX2 RPSA SCARA3 TYROBP UBE2V2 UGT1A10 UGT2B4 ZNF532

Column: 13402_2025_1157_MOESM4_ESM.xlsx-Table_S3_Gene_Signatures-Unnamed_181
Genes (17): APOC4 CCR7 GDF6 HELB KLK7 PCK2 PDGFD S100A11 SEMA6A ST6GALNAC5 TMOD1 UBE2E3 UBR5 UGT3A1 WNK3 ZNF681 ZWINT

Column: 13402_2025_1157_MOESM4_ESM.xlsx-Table_S3_Gene_Signatures-Unnamed_182
Genes (15): GNMT HEMK1 IL6R KLK8 MEGF10 PDLIM3 PDZK1 RASAL1 S100A6 SEPHS1 TRIP10 UBE2T UCK2 UNKL ZWILCH

Column: 13402_2025_1157_MOESM4_ESM.xlsx-Table_S3_Gene_Signatures-Unnamed_183
Genes (14): CYP3A43 HGD HMOX2 HSD3B1 KCNK12 KRT14 LYN PDLIM4 PEX19 SALL2 SFPQ UGCG UQCRFS1 VPREB1

Column: 13402_2025_1157_MOESM4_ESM.xlsx-Table_S3_Gene_Signatures-Unnamed_184
Genes (14): ACAN ARF5 CHRNA4 CP HGFAC KRT16 MEP1B PDZRN3 PGBD5 SERPINE2 SFT2D3 USP14 UXT WNK3

Column: 13402_2025_1157_MOESM4_ESM.xlsx-Table_S3_Gene_Signatures-Unnamed_185
Genes (14): B4GALNT2 EPAS1 FGL2 HLF ITGBL1 KRT17 MFAP3L PEG10 PHGDH SERPINH1 SFXN2 USP3 VAMP3 WNT11

Column: 13402_2025_1157_MOESM4_ESM.xlsx-Table_S3_Gene_Signatures-Unnamed_186
Genes (14): APOH BEND6 CXCL1 GDF2 HPN ISLR KRT5 PELI2 PIAS2 SHROOM3 SLC12A8 UTP18 VBP1 ZBED1

Column: 13402_2025_1157_MOESM4_ESM.xlsx-Table_S3_Gene_Signatures-Unnamed_187
Genes (14): EGFL6 GLIPR1 HPX KRT6A LHX3 MAPRE3 NRG1 PEX14 PIGC SIM2 SLC4A7 VDAC3 VMP1 ZBTB20

Column: 13402_2025_1157_MOESM4_ESM.xlsx-Table_S3_Gene_Signatures-Unnamed_188
Genes (14): ETS2 HSPA4L KCNIP1 KRT6B PHYHIP PIP5K1A PSMD2 SLC25A6 SLC6A17 SLC7A1 SPATA46 WARS1 WASHC5 ZBTB22

Column: 13402_2025_1157_MOESM4_ESM.xlsx-Table_S3_Gene_Signatures-Unnamed_189
Genes (14): C6orf141 CCND2 FAM131C ICA1L KRT80 PIK3C2G PMM1 SLC35D1 SLC45A4 SMARCC1 UPB1 WASHC5 WDR12 ZP3

Column: 13402_2025_1157_MOESM4_ESM.xlsx-Table_S3_Gene_Signatures-Unnamed_190
Genes (13): ACADL AIF1 CTCFL ID2 LCE3D MCOLN3 PLA2R1 PLCG2 PMS2 SLC5A6 SMOX WDR45B WDR83OS

Column: 13402_2025_1157_MOESM4_ESM.xlsx-Table_S3_Gene_Signatures-Unnamed_191
Genes (12): ALDH3A2 EFHC2 IDH2 LDHA PAPSS1 PLAC8 RPS6KA6 SMC4 SOBP UGT1A3 WDSUB1 XPO1

Column: 13402_2025_1157_MOESM4_ESM.xlsx-Table_S3_Gene_Signatures-Unnamed_192
Genes (12): AMT CCBE1 GPD1 IDS LIMA1 PLEKHM2 SLC5A1 SMCHD1 SOX4 SRI XRCC5 ZWILCH

Column: 13402_2025_1157_MOESM4_ESM.xlsx-Table_S3_Gene_Signatures-Unnamed_193
Genes (11): CHRNA6 CYFIP2 IGFBP1 ME1 PLTP POGK PYGO1 SAA4 SNCAIP SOX9 XRN2

Column: 13402_2025_1157_MOESM4_ESM.xlsx-Table_S3_Gene_Signatures-Unnamed_194
Genes (10): EMP2 ESR1 IKBIP KNG1 PLD3 PMP22 POGZ SGPP2 SPAG5 YAP1

Column: 13402_2025_1157_MOESM4_ESM.xlsx-Table_S3_Gene_Signatures-Unnamed_195
Genes (11): A1BG DUSP5 IL1RAP INSR NKX3-2 POLR1C PRKCD RGS7BP SNRNP200 SPATS2 YBX1

Column: 13402_2025_1157_MOESM4_ESM.xlsx-Table_S3_Gene_Signatures-Unnamed_196
Genes (12): ACTC1 BEST3 CDO1 DNM2 IL6R LPAR5 POLR2F PROCR SNRPE SPATS2L TPMT ZNHIT3

Column: 13402_2025_1157_MOESM4_ESM.xlsx-Table_S3_Gene_Signatures-Unnamed_197
Genes (10): ADAM15 EGFR HAO2 LPCAT2 PPARGC1A PRSS12 SCEL SOS1 SPHK1 UBXN10

Column: 13402_2025_1157_MOESM4_ESM.xlsx-Table_S3_Gene_Signatures-Unnamed_198
Genes (11): ABCA8 FH FOXJ1 HLA-DOA INSIG1 LRFN4 LRRC15 PPM1B PRSS3 SPAG5 SPINK1

Column: 13402_2025_1157_MOESM4_ESM.xlsx-Table_S3_Gene_Signatures-Unnamed_199
Genes (11): ASGR1 DKK2 GNS INTS6 LRRC59 PNCK PPOX PTGIS SLC13A5 SPP1 SPRY2

Column: 13402_2025_1157_MOESM4_ESM.xlsx-Table_S3_Gene_Signatures-Unnamed_200
Genes (10): ANO3 CXCL2 DMGDH IRS2 LRRC8C MYBPC2 PPP2R3A PTGS2 RCC1 SRRT

Column: 13402_2025_1157_MOESM4_ESM.xlsx-Table_S3_Gene_Signatures-Unnamed_201
Genes (10): CREG2 LRRC8E PRCC PTK2B PTS RIT1 SLC24A3 SRSF1 SSB XDH

Column: 13402_2025_1157_MOESM4_ESM.xlsx-Table_S3_Gene_Signatures-Unnamed_202
Genes (11): AHNAK2 CPA4 CRTAC1 HJV ITIH1 LRRFIP1 PPP4R1 PREPL PTPRR SRSF3 SSRP1

Column: 13402_2025_1157_MOESM4_ESM.xlsx-Table_S3_Gene_Signatures-Unnamed_203
Genes (10): ASL BCO2 CNTN1 ITIH3 LTB4R PRKAA2 QPCT RHOA SRSF6 STK26

Column: 13402_2025_1157_MOESM4_ESM.xlsx-Table_S3_Gene_Signatures-Unnamed_204
Genes (11): HPX ITPR2 LUZP1 MFAP1 MSMO1 OGN PITX2 PRLR RAB31 SRSF7 STK39

Column: 13402_2025_1157_MOESM4_ESM.xlsx-Table_S3_Gene_Signatures-Unnamed_205
Genes (11): ABCG8 ATP1B3 FKBP2 ITSN1 KCNK2 MAFB PROX1 RAPGEFL1 SFRP2 STARD7 SUCO

Column: 13402_2025_1157_MOESM4_ESM.xlsx-Table_S3_Gene_Signatures-Unnamed_206
Genes (11): IYD MAFK NAT2 NPTX2 NR1I3 PGM1 PROCR PRPF3 RARB SULF1 SYNPO2

Column: 13402_2025_1157_MOESM4_ESM.xlsx-Table_S3_Gene_Signatures-Unnamed_207
Genes (10): ANXA8 ATP6AP1 KCNA7 MAN2A1 MME PRR3 RARRES1 TACC3 TARBP1 WNT2

Column: 13402_2025_1157_MOESM4_ESM.xlsx-Table_S3_Gene_Signatures-Unnamed_208
Genes (11): CPN2 DDX11 KCNJ16 KCNMB1 MAP4 NTM PSEN2 RASL11B SMARCA2 TCIM TENT4A

Column: 13402_2025_1157_MOESM4_ESM.xlsx-Table_S3_Gene_Signatures-Unnamed_209
Genes (11): CA5A CDH19 F2 KIF1C LOX MAP7D1 PSG4 RBMS1 SCIN TERF1 TFRC

Column: 13402_2025_1157_MOESM4_ESM.xlsx-Table_S3_Gene_Signatures-Unnamed_210
Genes (10): CD14 DCAF4L2 LGMN MAPK1 POU2AF2 PSMB6 RCN1 RETREG1 TFDP2 TIMP2

Column: 13402_2025_1157_MOESM4_ESM.xlsx-Table_S3_Gene_Signatures-Unnamed_211
Genes (10): ACSM1 BMPR1B CD48 FNDC5 MAPK6 MYLK PTPRF RCN3 TGIF2 TKT

Column: 13402_2025_1157_MOESM4_ESM.xlsx-Table_S3_Gene_Signatures-Unnamed_212
Genes (11): HOXC6 ITGB2 KLF6 MAST4 PTS QRFPR RHOBTB1 SLC46A3 SOAT1 TGS1 TMED3

Column: 13402_2025_1157_MOESM4_ESM.xlsx-Table_S3_Gene_Signatures-Unnamed_213
Genes (10): AASS ALDH3B2 KPNA6 MCOLN1 NFIB PUS3 RHOF TFF3 TMEM165 TMEM70

Column: 13402_2025_1157_MOESM4_ESM.xlsx-Table_S3_Gene_Signatures-Unnamed_214
Genes (11): CYP17A1 DGKZ HSD11B1 KREMEN1 MCUB NLGN1 PLA2G2A RAB28 RIN2 TMEM184B TMEM97

Column: 13402_2025_1157_MOESM4_ESM.xlsx-Table_S3_Gene_Signatures-Unnamed_215
Genes (11): AKR1C1 GPM6A GRIN1 L1TD1 MASP2 MEAK7 RAB3GAP2 RIN2 RNF19B TMPO TNFRSF21

Column: 13402_2025_1157_MOESM4_ESM.xlsx-Table_S3_Gene_Signatures-Unnamed_216
Genes (9): FNDC1 METRNL MPPED1 RAB4A ROR2 SLBP SLC6A12 TOMM20 VEPH1

Column: 13402_2025_1157_MOESM4_ESM.xlsx-Table_S3_Gene_Signatures-Unnamed_217
Genes (11): ACADS CD8A CFHR2 FZD10 LEAP2 MFAP3 PRSS8 RABL2B RPP25 TNRC6C TOP2A

Column: 13402_2025_1157_MOESM4_ESM.xlsx-Table_S3_Gene_Signatures-Unnamed_218
Genes (11): AREG CTH HHIP LEPR MICALL1 POLD4 RANGAP1 RPA2 RPS6KA1 TOMM20 TPD52L2

Column: 13402_2025_1157_MOESM4_ESM.xlsx-Table_S3_Gene_Signatures-Unnamed_219
Genes (10): ACOX2 G6PC1 MKNK1 PPP1R1B RBBP5 RRAS SHISA3 SPAG8 TOMM70 TPM2

Column: 13402_2025_1157_MOESM4_ESM.xlsx-Table_S3_Gene_Signatures-Unnamed_220
Genes (10): CCN5 CYFIP1 MMP1 MMP16 RBM34 SDF4 SHD SLC7A2 TPX2 TRA2B

Column: 13402_2025_1157_MOESM4_ESM.xlsx-Table_S3_Gene_Signatures-Unnamed_221
Genes (10): COX5B GPM6A MMP10 PLPP2 RBM7 RORB SEC24D TNFRSF1B TRAF3IP3 TRAF5

Column: 13402_2025_1157_MOESM4_ESM.xlsx-Table_S3_Gene_Signatures-Unnamed_222
Genes (10): APOA1 ITIH5 LRRC4C MOGAT1 MRC1 RALB RCOR3 SELENOW TRAF4 TRIM28

Column: 13402_2025_1157_MOESM4_ESM.xlsx-Table_S3_Gene_Signatures-Unnamed_223
Genes (10): EDNRB FGF7 IL2RB LPA MRPL4 NDP RMND5B SEMA3A TRAF5 TRIP13

Column: 13402_2025_1157_MOESM4_ESM.xlsx-Table_S3_Gene_Signatures-Unnamed_224
Genes (10): IDO2 KLHDC8A MSRB1 PGK1 RNF130 SEMA7A SOD2 TDO2 TRAPPC6A TROAP

Column: 13402_2025_1157_MOESM4_ESM.xlsx-Table_S3_Gene_Signatures-Unnamed_225
Genes (10): CCL3 MTF1 PCYT1B RNF14 SEPTIN11 SSTR5 TGFBR3 TSPAN3 TSPOAP1 UGT2B17

Column: 13402_2025_1157_MOESM4_ESM.xlsx-Table_S3_Gene_Signatures-Unnamed_226
Genes (10): CACNA1E FIBIN MTPN MUC5B PPP1CB PTGR1 RNF19A SEPTIN9 TTK TTLL4

Column: 13402_2025_1157_MOESM4_ESM.xlsx-Table_S3_Gene_Signatures-Unnamed_227
Genes (10): ATP10B IL15RA MTRF1L PDZRN4 RNF5 SERPINB1 SREBF1 TTLL4 UBE2T WFDC2

Column: 13402_2025_1157_MOESM4_ESM.xlsx-Table_S3_Gene_Signatures-Unnamed_228
Genes (10): ACADVL ALDH3B2 EN2 GDF2 MXD1 RO60 SGCA SLC2A1 TUBA1C UCK2

Column: 13402_2025_1157_MOESM4_ESM.xlsx-Table_S3_Gene_Signatures-Unnamed_229
Genes (11): AP2S1 CDK5R2 LMOD3 MYD88 PLPP4 PPP2R1B RPS6KC1 SACK1F SGCE UBAP2L USP21

Column: 13402_2025_1157_MOESM4_ESM.xlsx-Table_S3_Gene_Signatures-Unnamed_230
Genes (11): ANXA8 C7 GPR119 LONP2 LTF MYO5A RRH SIPA1 SLCO2A1 UBE2C VARS2

Column: 13402_2025_1157_MOESM4_ESM.xlsx-Table_S3_Gene_Signatures-Unnamed_231
Genes (11): KCND3 KHDC1 LRCH3 N4BP1 PNPLA4 RBP2 RRP15 SLC2A5 TUBA4A UBE2I WBP1

Column: 13402_2025_1157_MOESM4_ESM.xlsx-Table_S3_Gene_Signatures-Unnamed_232
Genes (11): AKT3 CGREF1 GABRR1 GPRC5A GULP1 LRP6 NABP1 SAYSD1 SLC44A4 UBR5 XPO1

Column: 13402_2025_1157_MOESM4_ESM.xlsx-Table_S3_Gene_Signatures-Unnamed_233
Genes (11): BCO2 FLT4 GRP LRRC27 NACC1 PRMT5 S100A2 SCAMP3 SMPDL3B UCHL1 ZBED5

Column: 13402_2025_1157_MOESM4_ESM.xlsx-Table_S3_Gene_Signatures-Unnamed_234
Genes (11): CFH DPF1 DUOXA1 LGALS9 LRRC57 NDEL1 SCNM1 SDS SNCA UCK2 ZBTB39

Column: 13402_2025_1157_MOESM4_ESM.xlsx-Table_S3_Gene_Signatures-Unnamed_235
Genes (11): ATP6V0B GCHFR IGF2BP2 LRRC58 NECTIN4 PDZK1IP1 SCTR SLC6A3 SORD UGCG ZCCHC3

Column: 13402_2025_1157_MOESM4_ESM.xlsx-Table_S3_Gene_Signatures-Unnamed_236
Genes (10): FREM2 HEXA IFIT1 NGEF OR2H1 SCYL3 SPAG4 VCAN VSTM5 ZNF180

Column: 13402_2025_1157_MOESM4_ESM.xlsx-Table_S3_Gene_Signatures-Unnamed_237
Genes (10): ARHGEF12 KCNB1 NIPAL4 NKAIN4 SDHC SMAD2 SPINK1 TPBG VIL1 ZNF251

Column: 13402_2025_1157_MOESM4_ESM.xlsx-Table_S3_Gene_Signatures-Unnamed_238
Genes (11): CHN1 IDH2 KRT7 LYRM7 NLRX1 SDHD SEMA3E SPDEF STX11 VNN2 ZNF322

Column: 13402_2025_1157_MOESM4_ESM.xlsx-Table_S3_Gene_Signatures-Unnamed_239
Genes (11): DCN DDR2 DMRT2 FOXO1 LPAR3 MACC1 NPEPPS SEH1L SULT1B1 VPS37C ZNF496

Column: 13402_2025_1157_MOESM4_ESM.xlsx-Table_S3_Gene_Signatures-Unnamed_240
Genes (11): BSND CSTB ISLR2 MAP3K14 NR1D1 PPP4C RCOR2 SERPINA6 SULT1E1 XPNPEP1 ZNF704

Column: 13402_2025_1157_MOESM4_ESM.xlsx-Table_S3_Gene_Signatures-Unnamed_241
Genes (10): CNGA1 DEFB132 KCNK15 MAS1 MMP11 NRBF2 SETDB1 SV2A YEATS2 ZNF740

Column: 13402_2025_1157_MOESM4_ESM.xlsx-Table_S3_Gene_Signatures-Unnamed_242
Genes (10): CCL11 LYPD6 MAST4 NRG1 POU2AF2 SFT2D2 SPARCL1 SYK YWHAZ ZNF747

Column: 13402_2025_1157_MOESM4_ESM.xlsx-Table_S3_Gene_Signatures-Unnamed_243
Genes (10): EFEMP1 GGH KLHL38 MAT1A NT5E SLC13A1 SNAP91 SYTL2 ZMIZ1 ZNF764

Column: 13402_2025_1157_MOESM4_ESM.xlsx-Table_S3_Gene_Signatures-Unnamed_244
Genes (10): MAVS NUMB PAEP SLC22A5 SLPI TAGLN TMPRSS4 WNT2 ZNF532 ZNF875

Column: 13402_2025_1157_MOESM4_ESM.xlsx-Table_S3_Gene_Signatures-Unnamed_245
Genes (8): ARPP21 CD1A KLKB1 MDM2 NUP50 PNMA8A SLC25A23 TCF21

Column: 13402_2025_1157_MOESM4_ESM.xlsx-Table_S3_Gene_Signatures-Unnamed_246
Genes (6): GRM8 IGFL2 IMPA1 NCAM2 SLC25A44 TGFB1I1

Column: 13402_2025_1157_MOESM4_ESM.xlsx-Table_S3_Gene_Signatures-Unnamed_247
Genes (8): ATP5PF DAND5 KCNG1 MEGF9 OCEL1 PGR SLC30A9 THBS2

Column: 13402_2025_1157_MOESM4_ESM.xlsx-Table_S3_Gene_Signatures-Unnamed_248
Genes (8): FXR2 KRT4 METTL21A MSI1 ORMDL2 SLC38A1 ST6GAL2 TIMP1

Column: 13402_2025_1157_MOESM4_ESM.xlsx-Table_S3_Gene_Signatures-Unnamed_249
Genes (8): HMGCS2 METTL2B OSBPL10 SGPP2 SLC22A1 SLC6A16 TM4SF5 ZNF488

Column: 13402_2025_1157_MOESM4_ESM.xlsx-Table_S3_Gene_Signatures-Unnamed_250
Genes (8): CIMIP2C MFAP5 NFKBIA OSTM1 SMAD2 SPIB THRSP TMBIM1

Column: 13402_2025_1157_MOESM4_ESM.xlsx-Table_S3_Gene_Signatures-Unnamed_251
Genes (8): CD1A MYO1E OVOL1 PLCXD3 SLC60A2 SMG5 SPATA17 TMC6

Column: 13402_2025_1157_MOESM4_ESM.xlsx-Table_S3_Gene_Signatures-Unnamed_252
Genes (8): COMP KMO MAPK13 MIGA1 MUC1 OXSR1 SMG7 TMC7

Column: 13402_2025_1157_MOESM4_ESM.xlsx-Table_S3_Gene_Signatures-Unnamed_253
Genes (7): DLX4 HSD17B13 NRSN1 P4HA2 SMIM7 TJP2 TMEM47

Column: 13402_2025_1157_MOESM4_ESM.xlsx-Table_S3_Gene_Signatures-Unnamed_254
Genes (7): DRG2 FXYD2 PAM SFRP1 SMYD2 TOX3 WIF1

Column: 13402_2025_1157_MOESM4_ESM.xlsx-Table_S3_Gene_Signatures-Unnamed_255
Genes (7): IBSP MKNK2 PCDH7 PKLR SLC35F3 SNRPE TPK1

Column: 13402_2025_1157_MOESM4_ESM.xlsx-Table_S3_Gene_Signatures-Unnamed_256
Genes (8): CHST9 CLDN10 FAM131C MLXIP PCSK7 SNRPN SRD5A1 TPM2

Column: 13402_2025_1157_MOESM4_ESM.xlsx-Table_S3_Gene_Signatures-Unnamed_257
Genes (8): ARHGEF38 CTSO GRIN2A MLXIPL PCYT1A PDPN SPP1 TPSAB1

Column: 13402_2025_1157_MOESM4_ESM.xlsx-Table_S3_Gene_Signatures-Unnamed_258
Genes (8): CLIC6 FOXN1 MOGAT3 PDCD6IP SERPINA3 SLC1A1 SPTBN5 TRAF3IP2

Column: 13402_2025_1157_MOESM4_ESM.xlsx-Table_S3_Gene_Signatures-Unnamed_259
Genes (8): ANXA6 FAM180A KLK1 MPV17L PDPN PPFIA4 SPTSSA TRAM2

Column: 13402_2025_1157_MOESM4_ESM.xlsx-Table_S3_Gene_Signatures-Unnamed_260
Genes (8): ADCY2 ATP5F1D LUM MREG PERP SRP9 STRA6 TRIM31

Column: 13402_2025_1157_MOESM4_ESM.xlsx-Table_S3_Gene_Signatures-Unnamed_261
Genes (8): IDH3A KLK1 MST1 PGGT1B PLXNA4 SRPK2 SYT8 TRPV2

Column: 13402_2025_1157_MOESM4_ESM.xlsx-Table_S3_Gene_Signatures-Unnamed_262
Genes (8): CFAP300 GPX2 MTMR9 PADI1 PHACTR2 SSR2 TESC TSEN34

Column: 13402_2025_1157_MOESM4_ESM.xlsx-Table_S3_Gene_Signatures-Unnamed_263
Genes (8): ETV4 LPIN1 MMP1 MTO1 PIP4K2C RSPO3 SUCO TSPAN1

Column: 13402_2025_1157_MOESM4_ESM.xlsx-Table_S3_Gene_Signatures-Unnamed_264
Genes (8): FAM163A GALNT17 GRM5 ISG15 MUC3A PLAUR SUPV3L1 TSPAN13

Column: 13402_2025_1157_MOESM4_ESM.xlsx-Table_S3_Gene_Signatures-Unnamed_265
Genes (7): CYP2A6 MCOLN3 MSLN MYO1B PLBD2 SYNGR1 TWF2

Column: 13402_2025_1157_MOESM4_ESM.xlsx-Table_S3_Gene_Signatures-Unnamed_266
Genes (7): FAM163B GJB3 NAA16 PLEKHB2 POPDC3 TAF5L UNC5C

Column: 13402_2025_1157_MOESM4_ESM.xlsx-Table_S3_Gene_Signatures-Unnamed_267
Genes (7): EPHA10 NBPF11 PLEKHM1 PRAMEF4 PRKG2 TBC1D16 VASP

Column: 13402_2025_1157_MOESM4_ESM.xlsx-Table_S3_Gene_Signatures-Unnamed_268
Genes (7): HAND2 NBPF12 PLIN3 PTGES SPP1 TBC1D19 VCAM1

Column: 13402_2025_1157_MOESM4_ESM.xlsx-Table_S3_Gene_Signatures-Unnamed_269
Genes (7): ASXL3 CCNA1 NCBP3 PLS3 RFX6 TBC1D8 VDR

Column: 13402_2025_1157_MOESM4_ESM.xlsx-Table_S3_Gene_Signatures-Unnamed_270
Genes (7): CYP2A7 FRAS1 KIRREL2 NDUFV3 PNP TCTA VEGFC

Column: 13402_2025_1157_MOESM4_ESM.xlsx-Table_S3_Gene_Signatures-Unnamed_271
Genes (7): DMKN EFNA5 GDNF NEDD9 PPARD TFB2M VILL

Column: 13402_2025_1157_MOESM4_ESM.xlsx-Table_S3_Gene_Signatures-Unnamed_272
Genes (7): ENPP5 MCCD1 NFX1 OMD PPIC TGFB2 XPNPEP1

Column: 13402_2025_1157_MOESM4_ESM.xlsx-Table_S3_Gene_Signatures-Unnamed_273
Genes (7): CFTR NLRP12 PACSIN1 PPP1R1C SFTA2 THAP1 ZBTB48

Column: 13402_2025_1157_MOESM4_ESM.xlsx-Table_S3_Gene_Signatures-Unnamed_274
Genes (7): ACAN AQP4 GRM4 NNT PPP2R5B TIMM17A ZDHHC3

Column: 13402_2025_1157_MOESM4_ESM.xlsx-Table_S3_Gene_Signatures-Unnamed_275
Genes (6): BMP7 CYP19A1 PRDM1 PTGFR TIMM22 ZFP36L1

Column: 13402_2025_1157_MOESM4_ESM.xlsx-Table_S3_Gene_Signatures-Unnamed_276
Genes (7): CXCL6 FOXF2 NOS1AP PRR9 SORCS1 TIMM23 ZFPM2

Column: 13402_2025_1157_MOESM4_ESM.xlsx-Table_S3_Gene_Signatures-Unnamed_277
Genes (6): EPS8L1 KCNG3 MFSD2A NR1I2 PSD4 TIMM44

Column: 13402_2025_1157_MOESM4_ESM.xlsx-Table_S3_Gene_Signatures-Unnamed_278
Genes (6): FXYD3 NSUN6 PSMD12 SYT9 TIMM8A TMPRSS7

Column: 13402_2025_1157_MOESM4_ESM.xlsx-Table_S3_Gene_Signatures-Unnamed_279
Genes (6): GCK GPR63 NTRK3 PTBP3 SCN5A TM4SF4

Column: 13402_2025_1157_MOESM4_ESM.xlsx-Table_S3_Gene_Signatures-Unnamed_280
Genes (6): GAL NUGGC PRAMEF10 PTGFRN SLC4A3 TMCO1

Column: 13402_2025_1157_MOESM4_ESM.xlsx-Table_S3_Gene_Signatures-Unnamed_281
Genes (6): CNTN3 IL17B MACC1 OLAH PTGS1 TMEM183A

Column: 13402_2025_1157_MOESM4_ESM.xlsx-Table_S3_Gene_Signatures-Unnamed_282
Genes (5): CBY2 FNDC1 ONECUT2 PTHLH TMEM209

Column: 13402_2025_1157_MOESM4_ESM.xlsx-Table_S3_Gene_Signatures-Unnamed_283
Genes (5): GAST IBSP PABPC1L PXN TOM1L2

Column: 13402_2025_1157_MOESM4_ESM.xlsx-Table_S3_Gene_Signatures-Unnamed_284
Genes (5): FOLR1 LRRN1 PAH R3HDM4 TOMM20

Column: 13402_2025_1157_MOESM4_ESM.xlsx-Table_S3_Gene_Signatures-Unnamed_285
Genes (5): ARNT2 GCNT3 PAN2 RAB10 TOMM22

Column: 13402_2025_1157_MOESM4_ESM.xlsx-Table_S3_Gene_Signatures-Unnamed_288
Genes (5): ARHGEF38 PCDH11Y RAB3D REG1A TOR1AIP1

Column: 13402_2025_1157_MOESM4_ESM.xlsx-Table_S3_Gene_Signatures-Unnamed_289
Genes (5): GPR27 LYPD6B PCDHB1 RAB8A TP53

Column: 13402_2025_1157_MOESM4_ESM.xlsx-Table_S3_Gene_Signatures-Unnamed_290
Genes (5): C6orf132 PCK1 RARS1 TRAPPC4 UCHL1

Column: 13402_2025_1157_MOESM4_ESM.xlsx-Table_S3_Gene_Signatures-Unnamed_291
Genes (5): NALCN PCLAF PPP1R1B RCAN1 TRIM26

Column: 13402_2025_1157_MOESM4_ESM.xlsx-Table_S3_Gene_Signatures-Unnamed_292
Genes (5): DSC3 IL1A PCYT1A REEP5 TRIM32

Column: 13402_2025_1157_MOESM4_ESM.xlsx-Table_S3_Gene_Signatures-Unnamed_293
Genes (5): GCNT3 PDE4DIP PRSS22 RHOV TRIM52

Column: 13402_2025_1157_MOESM4_ESM.xlsx-Table_S3_Gene_Signatures-Unnamed_294
Genes (5): IL22RA2 PDE6A RIC1 TRMT1L VGF

Column: 13402_2025_1157_MOESM4_ESM.xlsx-Table_S3_Gene_Signatures-Unnamed_295
Genes (5): CLDN18 FOXD1 PDP2 RNASE7 TUT4

Column: 13402_2025_1157_MOESM4_ESM.xlsx-Table_S3_Gene_Signatures-Unnamed_296
Genes (5): KCNG3 LMX1B PEDS1 RNF39 UBAP2

Column: 13402_2025_1157_MOESM4_ESM.xlsx-Table_S3_Gene_Signatures-Unnamed_297
Genes (5): CPEB1 IL40 PHACTR4 S100A2 UBAP2L

Column: 13402_2025_1157_MOESM4_ESM.xlsx-Table_S3_Gene_Signatures-Unnamed_298
Genes (5): GJA3 KHDC1 PHF6 S100A6 UCHL5

Column: 13402_2025_1157_MOESM4_ESM.xlsx-Table_S3_Gene_Signatures-Unnamed_299
Genes (5): GLP2R PHF8 S100A8 SYNGR3 UFC1

Column: 13402_2025_1157_MOESM4_ESM.xlsx-Table_S3_Gene_Signatures-Unnamed_300
Genes (5): AGR3 BIRC7 PHKA2 SAR1A UTP25

Column: 13402_2025_1157_MOESM4_ESM.xlsx-Table_S3_Gene_Signatures-Unnamed_301
Genes (5): IL1A PAX9 PIK3C3 SAR1B VCPIP1

Column: 13402_2025_1157_MOESM4_ESM.xlsx-Table_S3_Gene_Signatures-Unnamed_302
Genes (5): HAVCR1 OR2H2 PLEKHA2 SBDS VN1R1

Column: 13402_2025_1157_MOESM4_ESM.xlsx-Table_S3_Gene_Signatures-Unnamed_303
Genes (5): PLGLB1 POF1B SDC1 SPINT1 VPS72

Column: 13402_2025_1157_MOESM4_ESM.xlsx-Table_S3_Gene_Signatures-Unnamed_304
Genes (5): C1orf116 INAVA PLIN4 SDCBP2 WARS2

Column: 13402_2025_1157_MOESM4_ESM.xlsx-Table_S3_Gene_Signatures-Unnamed_305
Genes (5): CHGB PLIN5 SDR9C7 TWIST1 WDR12

Column: 13402_2025_1157_MOESM4_ESM.xlsx-Table_S3_Gene_Signatures-Unnamed_306
Genes (5): PNISR SEMA4B SLC29A4 WDR26 ZNF860

Column: 13402_2025_1157_MOESM4_ESM.xlsx-Table_S3_Gene_Signatures-Unnamed_307
Genes (5): PLA2G4F PNPLA3 SERINC2 SPDEF WDR3

Column: 13402_2025_1157_MOESM4_ESM.xlsx-Table_S3_Gene_Signatures-Unnamed_308
Genes (5): B3GNT3 KY PNPT1 SFN XPNPEP3

Column: 13402_2025_1157_MOESM4_ESM.xlsx-Table_S3_Gene_Signatures-Unnamed_309
Genes (5): ATP2C2 POLR2J3 SGMS2 SORCS3 YIPF3

Column: 13402_2025_1157_MOESM4_ESM.xlsx-Table_S3_Gene_Signatures-Unnamed_310
Genes (5): POR REG1A S100A5 SH3BGRL3 YPEL1

Column: 13402_2025_1157_MOESM4_ESM.xlsx-Table_S3_Gene_Signatures-Unnamed_311
Genes (5): CEACAM6 PPARA SH3PXD2B VWA2 YTHDC2

Column: 13402_2025_1157_MOESM4_ESM.xlsx-Table_S3_Gene_Signatures-Unnamed_312
Genes (5): ADAM12 H2AC25 PPARGC1A SHFL ZBTB18

Column: 13402_2025_1157_MOESM4_ESM.xlsx-Table_S3_Gene_Signatures-Unnamed_313
Genes (5): PGLYRP4 PPP1R12B SIX3 SLAMF9 ZBTB20

Column: 13402_2025_1157_MOESM4_ESM.xlsx-Table_S3_Gene_Signatures-Unnamed_314
Genes (5): DIRAS2 H2BC26 PPP1R3B SLC27A4 ZBTB33

Column: 13402_2025_1157_MOESM4_ESM.xlsx-Table_S3_Gene_Signatures-Unnamed_315
Genes (5): BNIP5 CYP24A1 PPP2R1B SLC2A1 ZC3H7B

Column: 13402_2025_1157_MOESM4_ESM.xlsx-Table_S3_Gene_Signatures-Unnamed_316
Genes (5): PDX1 PPP6R2 SLC30A4 SPIB ZHX3

Column: 13402_2025_1157_MOESM4_ESM.xlsx-Table_S3_Gene_Signatures-Unnamed_317
Genes (5): C19orf33 PROC SLC31A1 ZKSCAN5 ZNF365

Column: 13402_2025_1157_MOESM4_ESM.xlsx-Table_S3_Gene_Signatures-Unnamed_318
Genes (5): ANO4 NPPB PROX1 SLC31A2 ZNF124

Column: 13402_2025_1157_MOESM4_ESM.xlsx-Table_S3_Gene_Signatures-Unnamed_319
Genes (5): MYBL2 PROZ SIX3 SLC35F6 ZNF134

Column: 13402_2025_1157_MOESM4_ESM.xlsx-Table_S3_Gene_Signatures-Unnamed_320
Genes (5): LMX1B PTAFR SLC38A7 TEX19 ZNF146

Column: 13402_2025_1157_MOESM4_ESM.xlsx-Table_S3_Gene_Signatures-Unnamed_321
Genes (5): POF1B PTK6 SLC39A3 SPOCD1 ZNF155

Column: 13402_2025_1157_MOESM4_ESM.xlsx-Table_S3_Gene_Signatures-Unnamed_322
Genes (5): CATSPERB COL22A1 PTP4A1 SLC44A1 ZNF177

Column: 13402_2025_1157_MOESM4_ESM.xlsx-Table_S3_Gene_Signatures-Unnamed_323
Genes (5): CCL7 OCA2 PTPN3 SLC7A5 ZNF20

Column: 13402_2025_1157_MOESM4_ESM.xlsx-Table_S3_Gene_Signatures-Unnamed_324
Genes (5): FRMD5 QSOX1 SLC9A1 SPATA17 ZNF202

Column: 13402_2025_1157_MOESM4_ESM.xlsx-Table_S3_Gene_Signatures-Unnamed_325
Genes (5): ACRV1 ADGRB2 RAB27A SMIM12 ZNF212

Column: 13402_2025_1157_MOESM4_ESM.xlsx-Table_S3_Gene_Signatures-Unnamed_326
Genes (5): IGFBPL1 MFAP2 RAD54L2 SMTN ZNF222

Column: 13402_2025_1157_MOESM4_ESM.xlsx-Table_S3_Gene_Signatures-Unnamed_327
Genes (5): BIRC7 PTHLH RALGAPA2 SNRK ZNF224

Column: 13402_2025_1157_MOESM4_ESM.xlsx-Table_S3_Gene_Signatures-Unnamed_329
Genes (5): ADGRF4 RANBP10 SLC6A15 SPRR1B ZNF226

Column: 13402_2025_1157_MOESM4_ESM.xlsx-Table_S3_Gene_Signatures-Unnamed_330
Genes (5): PYCR1 RBBP5 SPRR4 WT1 ZNF232

Column: 13402_2025_1157_MOESM4_ESM.xlsx-Table_S3_Gene_Signatures-Unnamed_331
Genes (5): ALOXE3 CYS1 RBL1 SPTLC1 ZNF264

Column: 13402_2025_1157_MOESM4_ESM.xlsx-Table_S3_Gene_Signatures-Unnamed_332
Genes (5): ACP4 IL11 RCL1 SQOR ZNF304

Column: 13402_2025_1157_MOESM4_ESM.xlsx-Table_S3_Gene_Signatures-Unnamed_333
Genes (5): GLRB RHOBTB3 SLC6A19 STARD5 ZNF322

Column: 13402_2025_1157_MOESM4_ESM.xlsx-Table_S3_Gene_Signatures-Unnamed_334
Genes (5): CREB3L1 RIOK3 STEAP1B STK17A ZNF350

Column: 13402_2025_1157_MOESM4_ESM.xlsx-Table_S3_Gene_Signatures-Unnamed_345
Genes (5): CD24 RNF216 SCN3B TINF2 ZNF669

Column: 13402_2025_1157_MOESM4_ESM.xlsx-Table_S3_Gene_Signatures-Unnamed_346
Genes (5): MMP13 RNF41 TMCC3 ZNF672 ZPLD1

Column: 13402_2025_1157_MOESM4_ESM.xlsx-Table_S3_Gene_Signatures-Unnamed_347
Genes (5): C3orf52 CIMIP5 RPS27L TMEM154 ZNF692

Column: 13402_2025_1157_MOESM4_ESM.xlsx-Table_S3_Gene_Signatures-Unnamed_348
Genes (5): PRKCG RPS6KA5 SCN5A TMEM40 ZNF749

Column: 13402_2025_1157_MOESM4_ESM.xlsx-Table_S3_Gene_Signatures-Unnamed_349
Genes (5): FAM3B GAS2L2 RSPH3 TMEM79 ZSCAN16

Column: 13402_2025_1157_MOESM4_ESM.xlsx-Table_S3_Gene_Signatures-Unnamed_350
Genes (5): GDF10 RUNDC1 SLC24A3 TMSB10 ZSCAN2

Column: 13402_2025_1157_MOESM4_ESM.xlsx-Table_S3_Gene_Signatures-Unnamed_351
Genes (5): AK5 SCML1 TCF24 TNFAIP1 ZSCAN9
